Gene lists read by software from the paper's tables and supplementary files (Rummagene). Names were converted to human gene symbols, whatever the organism studied; row order is not kept.

Genes (28): ABCG2 AHNAK2 BMP1 BRD10 CYP11B2 DUS3L ERCC8 FSD1 GSE1 ITPR3 LTK LTN1 MAP7D3 MYH9 NBPF9 NCAPH2 OSMR PIEZO1 PLIN5 SAXO4 SLC18A1 SYCP1 TCHH TEK TREH TSPAN19 YEATS2 ZNF528
Column: aging-14-204139-s001.xlsx-Table_1-Unnamed_1
Caption: with autosomal recessive inheritance 71 variants in 29 genes remained as potential causative changes (**Supplementary Table 1**)

Paper: PMC9320540
